Gene lists read by software from the paper's tables and supplementary files (Rummagene). Names were converted to human gene symbols, whatever the organism studied; row order is not kept.

Genes (11): DAG1, DMD, DTNA, DTNB, SGCA, SGCB, SGCD, SGCG, SNTA1, SNTB1, SNTB2
Column: ijmm-40-04-1078.nxml--Gene_no
Caption: 4 charge states, with peptide probability set to high confidence. For inclusion into Tables I–**IV**  Subcellular localization of dystrophin isoform Dp427-M and its tightly associated glycoprotein-complex in rabbit skeletal muscle using liquid chromatography/mass spectrometry-based proteomicsDMDDAG1SGCASGCBSGCGSGCDSNTA1SNTB1SNTB2DTNADTNB

Paper: PMC5593493
